Gene lists read by software from the paper's tables and supplementary files (Rummagene). Names were converted to human gene symbols, whatever the organism studied; row order is not kept.

Genes (5): ALK, BRAF, KRAS, ROS1, EGFR
Column: v1.xml-TABLE_2-Mutation_Gene

Paper: PMC4410841
